Paper: PMC6688520
Source: Rummagene, which extracts columns of genes from supplementary tables. Genes are given as human symbols even where the study used another organism, and not in the table's order.

Column: fimmu-10-01686.nxml--Gene
Caption: and an average methylation difference |Δβ| > 0.05, Figure 4A, Supplementary Table S6. In **Table 3**  Top differentially methylated CpG sites (DMCs) in the case-case analysis between patients with systemic lupus erythematosus (SLE) and patients with primary Sjögren's syndrome (pSS)MX1IFIT1FKBP5TCF12ITGAELIME1HIF3ADIP2BEDARADDIFI44BAIAP2LOC441242MPORAD51BPHLPP1AP3S1HIPK3FOXK1PIGYMVB12B
Genes (19): AP3S1 BAIAP2 DIP2B EDARADD FKBP5 FOXK1 HIF3A HIPK3 IFI44 IFIT1 ITGAE LIME1 MPO MVB12B MX1 PHLPP1 PIGY RAD51B TCF12
